Paper: PMC6394064
Gene lists read by software from the paper's tables and supplementary files (Rummagene). Names were converted to human gene symbols, whatever the organism studied; row order is not kept.

Column: 12967_2019_1818_MOESM1_ESM.xls-Sheet1-PCR_array
Caption: the stage-2 study, a Taqman one-step PCR assay was developed for quantification of the BBOX**1**  Additional file 1: Table S1. Primer sequences of candidate mRNAs
Genes (17): CCL18 CXCL6 RPL27 CX3CR1 FGF1 FMO3 HTR2B PLA2R1 SLC3A1 RGS4 ALDOB BBOX1 WT1 NPHS2 SLC12A1 KCNJ16 CHGA

Column: 12967_2019_1818_MOESM7_ESM.csv--Symbols
Caption: Table S4, Additional file 5: Table S5, Additional file 6: Table S6, Additional file **7**  Additional file 7: Table S7. Identified DEGs between diabetic tubules and normal tubules
Genes (26): PROM1 ELK3 CD44 MMP7 CCL19 FCER1A LUM FN1 MCAM ALOX5 HBB CTSZ SLC34A2 LY96 VCAN TNC TESC WFDC2 NNMT LYZ JCHAIN EVI2A IL1RN VWF SLPI CXCL6

Column: 12967_2019_1818_MOESM3_ESM.csv--Symbols
Caption: genes are shown in the additional files (Additional file 2: Table S2, Additional file **3**)  Additional file 3: Table S3. Identified DEGs between diabetic glomeruli and normal glomeruli
Genes (276): GNA15 HSPG2 TLE1 IL27RA RRM2 NT5E LUM FABP5 ACTA2 CCND2 CCDC198 MS4A6A LEF1 RAC2 COL3A1 PLA2G4A PSMA7 STK26 ADAM12 COL1A2 LYZ MICALL2 SAMSN1 APOC1 LAMB1 CSF1R GBP1 RASGRP1 MPZL2 APOBEC3G CD44 ADH1B COL13A1 CRIP1 HLX PFKP TES SLC16A5 ANO1 FKBP11 PAK1IP1 NEFL TNFSF10 CD52 IRF8 RGS5 COL21A1 CLEC4A SYT11 CXCL6 EIF2S1 FCN1 MEF2C RAP1GAP2 SYNC CX3CR1 MNDA PLAU ARL4C LYPD1 NLGN4X TNFRSF11B QTRT2 DZIP1 PLK2 CALR COL1A1 CSTA PTX3 PID1 RNGTT RET CCL5 BHLHE41 ORC6 TFPI2 EMILIN1 SPON1 JCHAIN INTS6 HS3ST1 TYROBP MARCKS S100A4 KRT7 PILRA IL33 FLI1 KPNA2 NRP1 CELF2 FN1 HOMER3 HNRNPD DOCK10 TCF4 PRR5L EMP1 COL15A1 NIBAN1 CXCL1 GLIPR1 USP24 LCP2 PLN COLEC12 MBD4 IGFBP3 PCDH17 MICAL1 CAV2 COL6A2 ECT2 DACT1 CYBB CLU CCR2 TNFRSF10B MAP3K8 NNMT MCTP1 PRSS23 RARRES1 CASP1 TUBB2B FCER1A WBP4 ACTN1 COL6A3 ECM1 C3 CHGA LIN37 GUCY1A1 CDH11 AEBP1 C1QB FILIP1L LAMA4 TNFAIP8 LRP12 TAC1 PDGFRA FMO3 CD53 MECOM PDE1A CDKN2C KDELR3 GPM6B C1QA CTSS CD300A QPCT GINS1 RNASE6 ZNF468 IL10RA MMP2 TRPC6 ADAMTS5 TAGLN LPAR6 CXCR4 PTPRC ADA WFDC2 COL4A1 IGFBP6 COL11A1 GLRB MEST PXDN TGFB2 CORO1A CEP76 TACSTD2 TPM1 CLEC10A RAB31 LDLRAD4 PCOLCE MS4A4A POSTN RGS4 CREB1 SOSTDC1 GPR65 UCP2 SFPQ TLR7 PPP1R3C CLEC7A NCF4 TNC NRBF2 THBS2 ADAMTS1 COL16A1 PLXDC1 MSR1 CD36 KRT19 DCLK1 PROM1 CCL8 SACS PYCARD SSPN LAPTM5 HCK CCT6A BTN3A3 CHST15 TCIM ANXA3 GNAI1 NCF2 CD24 EPB41L2 GPSM2 DKK3 SRPX2 CD163 RTN1 NEFM GNLY GZMB RERGL SPARCL1 TRAF3IP3 TGFBI HEATR3 BMP2 HTR2B SCG5 NDC80 MSX1 SOX4 FBN1 BIRC3 GPR183 PHLDA2 MITF THBD MATN2 ASPN CAV1 EVI2B CDH12 MICB TLR1 FCGR2A CALHM2 VEGFC DOCK2 ALDH1A3 VCAN COMP MOXD1 FAS RALA CNN1 CDH6 COL5A2 CALD1 PYGL COL5A1 CPE AHNAK2 RUBCNL CD247 CCL18 E2F3 CFH ALOX5
